Source: Rummagene, which extracts columns of genes from supplementary tables. Genes are given as human symbols even where the study used another organism, and not in the table's order.

Genes (9): LAG3, HDAC6, SERPINE1, EZH2, SETDB1, FTO, NLRP3, STING1, KDM5B
Column: biomolecules-15-00269.nxml-Table_5-Gene

Paper: PMC11853485
